Paper: PMC12711509
Gene lists read by software from the paper's tables and supplementary files (Rummagene). Names were converted to human gene symbols, whatever the organism studied; row order is not kept.

Column: DataSheet1.docx-0-Target
Genes (7): CD14 CD19 CD4 CEACAM8 NCAM1 PTPRC THBD
